Paper: PMC8261504 (part 142 of 183)
Source: Rummagene, which extracts columns of genes from supplementary tables. Genes are given as human symbols even where the study used another organism, and not in the table's order.

Column: ADVS-8-2101458-s006.xlsx-S_Table_8_1_TCGA-Unnamed_212
Caption: Supporting Table 8.1  Click here for additional data file
Genes (536): AAMP, ABHD17A, ABI1, ABL2, ABLIM1, ABLIM3, ACSL1, ACTN1, ADAMTS12, ADAMTS2, ADAT3, ADCY3, ADD1, ADGRB1, AGA, AKAP9, ALPL, AMACR, AMHR2, ANGPTL6, ANKRD11, ANKRD13A, ANXA6, AP3M2, APLN, APLP1, AQP8, ARAP2, ARFGAP1, ARHGAP12, ARHGAP30, ARID5B, ARIH1, ARL4C, ARPC4, ARRDC4, ARSD, ASF1A, ATF3, ATP2A2, ATP6AP1, ATXN7, AVP, B4GALT5, BAZ2A, BBS4, BCAP31, BCAR1, BCL10, BCL3, BEX3, BEX4, BMPR1A, BRIP1, BTBD3, BTD, CA12, CACNA2D2, CACNB2, CAD, CALU, CAPG, CASP2, CAT, CAVIN3, CBX1, CBX7, CCDC149, CCDC34, CCDC59, CCDC97, CCKBR, CCL2, CCN2, CCR7, CD164L2, CD3G, CD58, CD74, CD9, CDC20, CDKN3, CEBPZ, CENPF, CENPN, CEPT1, CFAP300, CFLAR, CHRM2, CIAO3, CIITA, CNN2, CNNM4, CNOT6, CNTNAP3, COL10A1, COL4A2, COMT, COPZ2, COQ8A, CORO1A, COTL1, CRTAC1, CS, CTH, CTSA, CTSD, CTSG, CTSL, CUL4B, CX3CL1, CXCL12, CYB5A, CYP4B1, CYP4F3, CYREN, DAPK1, DDB1, DDIT3, DDO, DDX11, DDX51, DEK, DEPP1, DGCR2, DHFR, DHRS11, DHRS3, DHX30, DICER1, DNAH1, DNAJA4, DNAJB9, DNTT, DOK7, DSG3, DTX3, DUSP10, DUSP12, DUSP6, E2F1, EEF1A2, EFCAB6, EGF, EGLN1, EHMT2, EIF3K, ELK3, ELMOD1, ELP3, EMB, EMC10, EMX2, ENG, ENOX1, EPB41L4B, EPHA2, ERG28, ESAM, ESYT3, ETS2, ETV3, EXOSC5, FAM162A, FAM3B, FAXC, FBL, FBXO32, FBXW8, FCRL2, FEN1, FGD3, FGFBP1, FHL2, FIG4, FIGN, FILIP1L, FITM2, FJX1, FKBP14, FLT1, FOXA2, FOXM1, FUS, G0S2, GABRP, GADD45A, GADD45B, GADD45G, GAL, GALNT10, GALNT12, GBA2, GCHFR, GDNF, GINS1, GIT2, GLRA2, GLS2, GM2A, GMPR, GNAI1, GNB3, GNLY, GOLT1A, GPC4, GPR26, GPX7, GRHPR, GRIN3B, GSTM3, GTF2F2, GTSE1, GXYLT2, GYG2, GZMA, H4C13, HADH, HAT1, HAUS7, HDAC6, HID1, HINT3, HLA-DPB1, HLF, HOXB5, HSF1, HSPB1, HSPH1, ICAM3, IDH2, IER2, IFT27, IGSF9, IKZF1, IL16, IL1RAP, IL36B, IL4I1, INA, INPP4B, IQGAP1, IRF1, ITGA6, ITGA9, ITGAL, ITGB4, ITIH1, ITPR1, ITPR2, KBTBD12, KCNE3, KCNH2, KDM1A, KIF15, KIF18B, KIF2A, KLC1, KLF1, KLF2, KLK11, KPNA4, KRAS, KRT81, KRTAP21-1, LAMA4, LAMB2, LDAF1, LDHA, LDLR, LEF1, LEPROT, LHB, LIMS1, LPAR2, LYRM1, MACIR, MAML3, MAOA, MAP2K2, MAP2K4, MAP3K14, MAPK7, MAPKAPK2, MAPRE1, MBNL1, MC4R, MCM5, MECOM, METTL26, MFAP3L, MGAM, MIF4GD, MITF, MPHOSPH6, MRC1, MRPL23, MRPL46, MT1G, MTF2, MTHFD2, MTRR, MUC7, MYBPC3, MYC, MYLK3, MYO1D, MYO3B, MYO7A, MYRF, N4BP2L2, NCBP1, NCKAP1L, NCOA1, NDUFA9, NECAP2, NEK3, NEMF, NINJ2, NIP7, NLE1, NLGN3, NMT2, NOS3, NR2C2, NRP2, NSD2, NSUN2, NTAN1, NUDCD2, NUDT11, NUP37, OBI1, OLFM1, OR10G8, OR52E8, OR5T2, OR7C1, OR8K3, ORC1, OSBPL3, OSCP1, OSTM1, PAK1, PAK2, PARPBP, PCBD2, PDCD2L, PDE4DIP, PGCKA1, PGRMC2, PHB1, PID1, PIERCE1, PIP5K1B, PLA1A, PLA2G3, PLAAT3, PLEK, PLEKHB1, PLEKHG3, PLIN2, PLK3, PLOD2, PLPPR2, PLPPR4, PMAIP1, PMS1, PNRC2, POLA2, PPARD, PPIF, PPIL6, PPP1R10, PPP1R8, PPP1R9A, PRAME, PRC1, PRDX2, PRELID1, PRIM1, PRKACB, PRKCH, PRMT8, PRPF8, PSMA3, PSME2, PTPN6, PYCARD, RAB2A, RAF1, RANBP1, RANBP2, RASAL2, RASGRP1, RASSF10, RCBTB2, RGS12, RHBDL3, RHOF, RIDA, RIMS2, RIPK2, RNASE2, RNF141, RNF5, ROCK1, ROPN1B, RPA3, RPL14, RPL27A, RPL8, RPS24, RPS27A, RPS6KA2, RPS7, RPUSD2, RRAS, RRBP1, RUNX2, S100A6, S100A7A, SAT1, SCAF4, SCARB1, SCEL, SEC23IP, SEMA3A, SERPINB10, SERPINF1, SESN1, SETD4, SF3B4, SFT2D2, SHANK3, SHISA2, SHMT2, SIAH2, SIK1, SKIL, SLAIN2, SLC12A4, SLC1A7, SLC24A1, SLC35A1, SLC37A4, SLC38A10, SLC43A1, SLC5A3, SLC67A2, SLC7A7, SMARCD3, SMCHD1, SMIM14, SNRNP27, SNTB2, SORL1, SOX30, SP140L, SPOUT1, SPRTN, SPTBN1, SRC, SRRM2, SSH1, ST13, STEAP2, STK33, STMN1, STRBP, STX3, SUMF1, TACC2, TAF1C, TBC1D13, TBC1D2B, TECR, TFPI, TFPI2, TGM2, THBD, TIA1, TIMCC, TJP2, TLK2, TLR2, TM2D3, TMED1, TMED4, TNFAIP1, TNFAIP2, TNFAIP8, TNFRSF17, TNRC6A, TOB1, TOE1, TRAFD1, TRANK1, TRAP1, TRAPPC14, TRIL, TRIM21, TRIP12, TRPC4, TTC13, TTC39A, TTF2, UAP1, UBE2V2, UBR2, UCKL1, UFM1, UMPS, USP32, USP6NL, VIM, VPREB1, VSIR, WBP1L, WHR1, WIZ, WNT16, YES1, ZBED1, ZBTB20, ZCCHC7, ZDHHC5, ZFPM2, ZHX2, ZKSCAN1, ZKSCAN3, ZNF22, ZNF365, ZNF394, ZNF416, ZNF655

Column: ADVS-8-2101458-s006.xlsx-S_Table_8_1_TCGA-Unnamed_213
Caption: Supporting Table 8.1  Click here for additional data file
Genes (538): AASDHPPT, ABCA9, ABCC1, ABCF2, ABHD8, ABI3BP, ABL1, ACOT7, ACSM2A, ACTA2, ACTB, ACTN2, ADAM22, ADAMTS13, ADCY7, ADD3, ADGRB2, ADIRF, ADSS1, AGL, AGPAT3, AGPAT5, AIDA, AKR1C3, AKR7A3, AKT1, AKT1S1, AKTIP, ALDH8A1, ALDOC, ALX3, ANKRD17, ANTXR1, ANXA5, AP1G1, AP2S1, AQP4, ARHGEF6, ARIH2, ARMCX2, ARSB, ASB9, ASCC1, ATP11B, ATP2A3, ATP5F1E, ATP5MC3, ATP6V0A1, ATP6V1C1, ATP8B2, AUTS2, AVPR1A, BAX, BBS7, BCHE, BCKDK, BCL2, BNIP3L, BOC, BOD1L1, BRD3, BSG, BST1, C11orf68, C1orf115, C3AR1, C8G, CABIN1, CABP7, CACNA2D1, CACYBP, CADM3, CAMKK2, CAPZA2, CASP3, CCDC28A, CCDC71, CCL24, CCS, CCSAP, CD14, CD164, CD28, CD9, CDC123, CDC14B, CDC42EP3, CDC6, CDH1, CDH8, CDK14, CDK17, CDKL5, CDT1, CENPA, CENPC, CENPP, CENPV, CEP55, CETP, CFAP126, CFAP65, CGB8, CHCHD6, CHST14, CHST5, CHSY1, CIITA, CITED2, CKAP4, CLCN3, CLN5, CLTB, CMTR1, CNTN2, COL11A1, COL16A1, COL6A1, COLGALT1, COLGALT2, COQ2, CPEB3, CPXM1, CRABP2, CRISPLD2, CRYBB2, CSF1, CSHL1, CSTB, CTCF, CTSV, CTTN, CWH43, CYCS, CYP4A11, CYP4F12, CYRIA, DAB2IP, DAD1, DBR1, DCP1B, DDIT4, DDX3X, DDX54, DEGS1, DGKA, DMD, DMPK, DMTF1, DPP9, DPYSL2, DRG2, DTYMK, DUT, ECE2, EDN2, EGR3, EHD1, EHMT2, EIF1B, EIF3J, EIF4A1, ELOB, ELOVL6, ERLIN1, ERP27, ETNK1, F3, FAM117A, FAM171A1, FAS, FCN3, FGG, FKBP4, FOXK2, FSCN1, FXR1, FYN, FZD10, FZD6, GAS7, GBP3, GCH1, GCSH, GDA, GEMIN2, GFOD1, GINM1, GIT1, GIT2, GLRA1, GMDS, GNA11, GNAI1, GNS, GOLT1B, GOSR2, GOT1, GPR87, GRINA, GRSF1, GSTM1, GSTM2, GSTT4, GUCA1A, GULP1, H3C10, HADH, HAUS6, HEBP2, HELZ, HELZ2, HGFAC, HINFP, HIPK1, HIVEP3, HMG20B, HMGCS1, HMOX2, HOPX, HOXA6, HP1BP3, HPX, HSPA13, HSPA2, ICOSLG, ID3, IFIT3, IFNA14, IFT80, IFTAP, IGF2, IGFBP2, IGFBP6, IL36G, ILDR2, ING1, ING2, INHBC, INTS1, INTS2, INTS8, IRAK3, IRF7, IRF8, IRX1, IRX2, ITPR3, ITPRID2, JAGN1, JPT1, KALRN, KAT2B, KBTBD3, KCNQ5, KDM3B, KIF1C, KIF3C, KL, KLF3, KLF6, KLF9, KLHDC8A, KNOP1, KNTC1, L1CAM, LAMA4, LAPTM4B, LDLR, LGALS8, LGALSL, LHB, LHCGR, LPGAT1, LRG1, LRRC41, LRRN2, LSM3, LYAR, MAN1A1, MAP3K13, MAP4, MAPKAPK3, MCM3, MDH1, MDM2, MEF2A, MGAT4B, MKX, MLLT1, MMP9, MRE11, MRPL13, MRPL19, MRPL41, MRPL52, MS4A4A, MTA1, MTG1, MYBL1, MYO10, MYO1C, N4BP2L1, NALCN, NCAM1, NDC80, NEDD4, NEUROG3, NFKB2, NIFK, NLRP1, NOD2, NOTCH1, NPTX2, NSF, NSG2, NSMCE1, NUP160, OPN3, OR10G9, OR2H1, OR52E4, OR8H1, OR8K1, OR8U1, OTULINL, P2RY2, PAEP, PAQR5, PCDH10, PCDHB10, PCMTD2, PDCD10, PDE3B, PDPK1, PDZK1IP1, PENK, PEX39, PGM2L1, PIK3CA, PIK3R4, PIKFYVE, PIM2, PLEC, PLOD2, PLPBP, PLXDC2, PMAIP1, POLE2, PPP1R12A, PPP2R5D, PSMB9, PTGES, PTH1R, PTPN1, PTPN12, PTPRA, PTRH2, PXMP4, PYM1, QKI, RAB15, RAB6C, RAC2, RACK1, RAP1GAP, RARRES1, RASGRF1, RASSF1, RBM33, RBM5, RBMS3, RCC1, RCC2, RHOBTB1, RHOBTB3, RHOV, RNF207, RNFT1, RORC, RPL10A, RPL23, RPL7, RPS10, RPS17, RPS28, RPS8, RRAS2, RUNX2, RUSC1, S100A8, S100B, SACK1D, SAMD4A, SCD, SCN1B, SEC24D, SEH1L, SELE, SELENOW, SEMA4D, SERPINB11, SESN1, SETD7, SFPQ, SH2D4B, SHROOM3, SIGLEC6, SIKE1, SIM1, SKAP1, SLC10A6, SLC18A2, SLC19A1, SLC19A3, SLC25A20, SLC25A41, SLC27A3, SLC2A3, SLC31A1, SLC33A2, SLC39A6, SLC39A7, SLC4A1, SLC68A1, SLC6A9, SLC9A6, SLC9A8, SLFN11, SLIT3, SMARCA4, SMC1A, SMPDL3A, SNX5, SOCS3, SOX9, SP1, SP100, SPAG9, SPARC, SPATA20, SPC25, SPDL1, SPIRE1, SPTLC2, SRPX, SRSF7, SSH1, SSRP1, ST8SIA5, STAT1, STAT5B, STBD1, STEAP4, STK17A, STX1A, SULF1, SULT1C2, SUMF1, SYDE1, SYTL5, TAF1B, TANC1, TANC2, TAT, TBCEL, TCEAL9, TCF3, TCF7, TDP2, TENT4B, TERF1, TFDP1, TFPT, TGFBI, THEM6, THOC1, THOC5, TIMM10, TIMM17B, TIMM21, TKT, TLE4, TLK2, TLR2, TMC5, TMEM126A, TMEM94, TOB1, TPBG, TPD52, TRAM2, TRAPPC3, TRIM2, TRIP13, TRMT5, TRNP1, TSC22D1, TTC17, TTC9, TUBA1A, TUBA1B, TXNDC12, UBASH3B, UBE3A, UBE4A, UBXN7, UGDH, UGT2A3, USP13, USP14, USP7, VARS1, VCAM1, VPREB3, WDFY3, WNT5A, WSB1, XBP1, XKR8, XPA, XRCC5, ZBED3, ZBTB33, ZCWPW2, ZEB2, ZFP3, ZFX, ZIC2, ZIK1, ZMAT4, ZNF230, ZNF337, ZNF516, ZNF518A, ZNF85, ZSCAN26, ZSWIM4

Column: ADVS-8-2101458-s006.xlsx-S_Table_8_1_TCGA-Unnamed_214
Caption: Supporting Table 8.1  Click here for additional data file
Genes (513): ABAT, ABCC5, ACACB, ACAP2, ACBD3, ACTA2, ADAMTS14, ADAMTS9, ADCK2, ADD2, ADGRG1, ADI1, ADIPOR1, ADNP2, ADRB2, AFAP1, AGL, AIMP2, AJM1, AKR1B10, ALDH3B1, ANGEL2, ANKRD1, ANKRD27, ANP32E, AP4M1, ARHGAP22, ARLN, ARMC3, ARMCX1, ASXL1, ATF3, ATF7IP, ATM, ATP10A, ATP2B2, ATP2B4, ATP5F1A, ATP5F1C, ATP6V0E2, ATXN1, AURKA, AVPR1B, BANK1, BATF2, BBS2, BCKDHB, BCL11A, BSG, BSND, BTN2A2, BUB1B, C1GALT1, C6orf136, CA10, CACNB1, CALCRL, CAMKK2, CAPS2, CARTPT, CASK, CBARP, CCDC69, CCDC80, CCL2, CCL3L3, CCN1, CCNE2, CCNH, CCR8, CD2, CD28, CD53, CD72, CDC25B, CDC42EP2, CDCA3, CDH11, CDK5RAP2, CDK9, CDKAL1, CDKN1C, CDKN2B, CEBPG, CENPU, CEP162, CFAP68, CHMP5, CHST12, CILK1, CISD2, CLBA1, CLDN1, CMA1, CMTM7, CNBD2, CNN1, COCH, COL11A2, COL1A1, CPA2, CPSF4L, CPT1B, CRIM1, CRYAB, CRYGC, CRYM, CTSL, CUL5, CXCL11, CXCR3, CYFIP1, CYP24A1, DCBLD1, DCLRE1A, DCTN4, DDX21, DEPDC5, DISC1, DMRT1, DNAJC21, DNAL1, DNTTIP2, DOK1, DOK4, DPPA4, DTL, DUSP8, DUT, DYNLT3, EEF1B2, EFHD1, EFNA4, EFNB2, EIF3J, ELAVL4, ELL, EME2, EMP2, ENTPD1, EPCAM, EPS8L2, ERMP1, ETNK1, EVI2B, EZH2, F2RL3, FABP7, FAM228A, FAM3C, FAM76A, FAM76B, FBXO44, FCER1A, FGA, FGFR3, FH, FMO1, FN1, FNTB, FOXO3, FXR1, GABARAPL2, GABBR1, GABRG2, GAS6, GCSAML, GEMIN6, GGA1, GGN, GINS1, GJD2, GLI2, GNAS, GNG7, GNL2, GOLGA4, GPC5, GPC6, GPR142, GPR65, GPR84, GPRASP1, GRK6, GSDMD, GSTK1, GSTO1, GTF2B, GTPBP10, GUCY1B1, HARBI1, HERC2, HES3, HIGD1A, HIP1R, HK2, HKDC1, HMOX1, HOXB9, HSD17B4, HSPA4L, HTR1A, IFIH1, IGFBP6, IL1RN, IL33R, IL4R, INPP5F, INSR, IRF2, IST1, ITGA4, ITGA8, JAK2, JUN, KBTBD8, KCNG1, KCNH1, KCNK1, KCNK5, KCTD12, KDM5D, KHDRBS3, KIF11, KIF1B, KIF5A, KIRREL1, KLF9, KLHL29, KLK9, KNDC1, KRT14, KRT4, KRTCAP3, LAD1, LAGE3, LASP1, LDB1, LGALS1, LGALS8, LIN28B, LIN37, LIPC, LMO2, LONP2, LPA, LRPAP1, LSM1, LSP1, LTK, LVRN, MAD2L1, MAGED2, MAL2, MALL, MANEAL, MANF, MAP2K4, MAP4K5, MAPK8IP3, MARCO, MAT2A, MCF2L2, MCTS1, MDFIC, MDH2, MED16, MEST, MET, METTL13, MICAL2, MID1IP1, MLH1, MLKL, MMP16, MRPL1, MRPL3, MSH2, MTCL1, MTF2, MX2, MYBL2, MYBPC2, MYH8, MYL7, MYO7A, NADK, NAMPT, NCBP2, NCKAP1L, NDP, NDUFS1, NEBL, NHSL2, NIBAN1, NIPAL3, NKTR, NOP16, NPC2, NPTX2, NRARP, NSUN5, NT5E, NUAK1, NUP155, NUP85, NUP93, OBSCN, OPA1, OR10S1, OR56A3, OR6T1, OR8K3, OSBPL5, OTUB2, OTUD6B, P2RX1, PACSIN2, PAFAH1B1, PALM2AKAP2, PARP14, PAX6, PCDHB2, PCK1, PCNX1, PEX1, PEX7, PFKL, PFKP, PFN1, PHKA2, PHLDA1, PHLPP1, PHYH, PI4KA, PIK3CG, PIK3IP1, PLA2G1B, PLA2G4C, PLEKHB2, PLEKHF2, PLPP4, PML, POLD1, POLE3, POLR1F, PPL, PPM1B, PPP1CB, PPP1R9A, PPP2R5E, PRKAR1A, PRKAR2A, PRPS2, PRRC2C, PSMA5, PSMB6, PSME2, PSMF1, PTGFRN, PTPN5, RAB2A, RAB38, RABAC1, RAP1B, RASD1, RASGRF2, RAX, RBBP7, RBM5, RBMS3, RET, RGS14, RGS16, RGS19, RGS3, RHOBTB1, RIC8B, RIDA, RIOX2, RIT2, RMND1, RPL10, RPL35A, RPS25, RPS29, RPS9, RRAD, RRP12, RRP9, RSAD2, RTL5, RUNX1, S100A10, S100A4, S100A7, S100P, S100PBP, SAMD4A, SAP25, SARAF, SCAMP5, SCN7A, SCNN1B, SCUBE2, SDR16C5, SEC16A, SELL, SELP, SERPINB12, SERPINB7, SERPINF1, SESTD1, SGPL1, SH3BP2, SH3GLB1, SIAH1, SIRT1, SLC16A14, SLC16A4, SLC1A7, SLC25A13, SLC25A15, SLC26A2, SLC30A1, SLC31A1, SLC3A2, SLC40A1, SLC4A3, SLIRP, SMC1A, SMIM3, SNN, SNTA1, SNX6, SOX9, SPAG7, SPRY2, SPTLC3, SRR, STK24, STOM, SUCO, SUOX, SUZ12, SV2A, SV2B, SYNCRIP, TAF15, TAF1A, TAF1D, TAOK1, TBL1X, TCF25, TEX261, TGIF1, TGIF2, TIMP2, TIMP3, TJAP1, TLCD4, TLN1, TMEM184B, TMEM200A, TMEM63C, TMEM64, TMEM86A, TMPO, TNS1, TOP2A, TOX3, TP53, TP53INP2, TPD52L2, TRAF3IP2, TRIP13, TXNL4A, TXNRD1, TYMS, UBAC1, UBD, UBE2E1, UBE2N, UBR2, UBR4, UBR7, UBXN4, USP29, VANGL2, VEGFC, VHL, VPS29, WASF1, WASF2, WASHC4, WDHD1, WDR19, WDR33, WDR35, WDR4, WLS, WWTR1, YPEL5, YWHAB, ZBP1, ZBTB16, ZDHHC6, ZKSCAN1, ZMIZ2, ZNF180, ZNF496, ZNF568, ZNF618

Column: ADVS-8-2101458-s006.xlsx-S_Table_8_1_TCGA-Unnamed_215
Caption: Supporting Table 8.1  Click here for additional data file
Genes (513): A2M, AADAC, ABCA8, ABCC5, ACAD9, ACO2, ACOT13, ACTR2, ACYP1, ADA, ADAMTS15, ADAMTS19, ADAMTS2, ADAR, ADCY9, ADGRL2, ADRA2A, ADRB2, AGO1, AKR7A3, ALCAM, ALK, ALOX5AP, ALX3, AMD1, ANKRD12, ANKRD22, ANKRD33B, ANTKMT, ANXA2, AOX1, AP1B1, AP1G2, APP, ARHGEF2, ARMC8, ARMCX3, ARPP19, ATF2, ATP2B3, ATP5ME, ATRN, B3GALT5, BBIP1, BDH1, BDNF, BHLHE41, BIRC5, BLMH, BMS1, BPNT2, C1R, C22orf39, C2CD2, C6orf62, CABP2, CACNG8, CALD1, CAMSAP2, CAND2, CAPN12, CAPN7, CASP9, CAST, CAVIN3, CCDC71L, CCL2, CCL5, CCNB1, CCNH, CD19, CD2BP2, CD300A, CD3E, CD63, CD69, CD82, CD84, CDC25A, CDC34, CDCA7L, CDIP1, CDKN2D, CDON, CEBPA, CELSR2, CENPF, CENPV, CHAF1B, CHRNA1, CIC, CLPX, CMKLR1, CNDP2, CNOT12, CNOT2, CNOT8, COL11A1, COL12A1, COL4A4, COMT, CPOX, CREM, CSF3R, CSK, CSRNP3, CTC1, CTNNA1, CTNNAL1, CTSC, CX3CL1, CXCL8, CXCR4, CYC1, DCBLD2, DDOST, DDX27, DERA, DGKI, DIMT1, DIPK1A, DLL1, DNA2, DNAAF3, DNAJB2, DNAJC16, DNM3, DNTT, DPF3, DPP7, DPYSL2, DUOX2, DUSP7, DYNLT3, ECI1, EDN1, EGFR, EGLN1, EGR1, ELOC, EMG1, ENHO, ENO1, EPDR1, ERF, ERG28, ERGIC2, ESRP1, ETFRF1, EVA1C, F2R, F7, FAM114A1, FAM221A, FARSB, FASTKD3, FAT1, FEM1C, FGB, FGF4, FGG, FHL5, FNTA, FOSB, FOXJ2, FOXRED2, FSCN1, G0S2, G3BP2, GABRB1, GADD45B, GALR1, GAMT, GATA2, GATAD1, GGA1, GGT5, GHR, GIMAP5, GIT1, GIT2, GJA1, GJB3, GK2, GLIPR2, GLP2R, GLRB, GLRX, GNAS, GNPTAB, GOLM1, GPM6A, GRB10, GRID1, GRIK3, GRN, GRTP1, GSK3B, GSPT1, GUCA1C, GZMA, H2AC13, HACL1, HCAR3, HECA, HES6, HESX1, HFE, HGSNAT, HIC2, HIRA, HLA-C, HLA-DMA, HLA-E, HMGA1, HMGCS1, HNF1B, IBTK, ID1, IER2, IFIT3, IFNA16, IFNG, IFRD2, IL1R1, IL2, IL32, ING4, IRAK2, IRF6, IRX3, ITGB5, JADE2, JPH1, JPT1, JUNB, JUND, KARS1, KAT6B, KCNMB1, KDM3B, KIF1A, KIF3A, KIF5B, KIF5C, KLB, KLF9, KLHL24, KLK8, KPNB1, KRT33A, KRTAP17-1, LBR, LCP1, LDLR, LETM2, LHFPL6, LIFR, LIMA1, LIPE, LMAN2, LOXL2, LRP8, LRWD1, LSS, LTB, LUC7L3, MAP4K5, MC1R, MCAM, MCM7, ME2, MED23, MEF2C, MERTK, MGLL, MICAL2, MIPEP, MKKS, MLLT3, MMP8, MNT, MRPL40, MRPL46, MRPS11, MSN, MSX2, MT1X, MTAP, MYC, MYO6, MYOG, NAIP, NAV2, NDUFA5, NECTIN3, NEK11, NFKBIE, NID2, NOCT, NR3C2, NRDC, NRG2, NRXN2, NUP155, NUP93, NXNL2, OMD, OR10A6, OR10S1, OR6T1, OR8J1, ORC2, OSBPL1A, P2RY14, P3H4, PAK1IP1, PARP12, PATZ1, PBX1, PCDH7, PDAP1, PDCD4, PDGFRB, PDHX, PFKFB3, PGAM1, PGM3, PHLDA1, PIEZO2, PIGF, PIK3R1, PKM, PKN1, PKP4, PLAAT1, PLAGL2, PLBD1, PLEKHB2, PLOD3, PLPP5, PMAIP1, POLD4, POLE2, POLR2A, POU2F1, PPHLN1, PPY, PRCC, PRDX1, PRIM2, PRKCH, PRKD3, PRPF40A, PRR16, PRTN3, PRXL2A, PSENEN, PSMA3, PSMB11, PSMC3IP, PSMD6, PSMF1, PTDSS1, PTGS2, PTPRCAP, QPCT, RAB10, RAB28, RAB30, RAB33A, RAB40C, RACGAP1, RALBP1, RAP1GDS1, RAP2A, RB1, RBM4B, RBPJ, RCBTB1, RDM1, RFC4, RGN, RGS2, RHOB, RHPN2, RIPOR1, RLN2, RNASE4, RNF170, ROR1, RPL22, RPL28, RPS10, RRAS, RRM2B, RSF1, RSL24D1, RSRC1, RUNX1, RUVBL2, S100A2, SBSPON, SDC4, SEC61G, SEC63, SELPLG, SEMA3B, SEMA3C, SERPINA1, SERPINB13, SERPINB3, SERPING1, SF3B4, SH3BP5, SHC1, SLBP, SLC16A3, SLC25A51, SLC25A53, SLC30A9, SLC8B1, SLCO2A1, SMAD7, SMARCD2, SMC2, SMC5, SMIM11, SNN, SNRPE, SP3, SPG7, SPNS1, SRF, SRRT, SRSF4, SRSF7, SSBP2, ST6GAL1, ST6GALNAC4, STAR, STK11, STXBP1, SUB1, SYNCRIP, SYT7, TAF9B, TAPBP, TATDN2, TBX5, TCEA1, TCEAL9, TCIM, TDRD1, TECPR2, TERF1, TESC, TEX12, TFAM, TFDP2, TFPI, TGDS, TGM2, THUMPD2, THYN1, TJP1, TK1, TLE5, TMBIM1, TMEFF1, TMEM116, TMEM200B, TMEM214, TMPO, TNC, TNFAIP3, TRAF3IP3, TRAPPC5, TRIM6, TRIO, TRIOBP, TRMT10C, TRMT11, TRNT1, TRPV6, TRUB2, TSEN34, TSHZ1, TSHZ2, TSPO, TTLL1, TUBB2B, TWF1, UBASH3B, UBE2C, VEGFB, VPS26C, VPS45, VSTM2A, VWC2, WDR74, WT1, XPOT, YPEL5, ZBTB16, ZBTB38, ZIC2, ZNF444, ZNF451, ZNF57, ZNF574, ZNF623, ZNF706

Column: ADVS-8-2101458-s006.xlsx-S_Table_8_1_TCGA-Unnamed_216
Caption: Supporting Table 8.1  Click here for additional data file
Genes (524): AAK1, ABCD4, ABHD2, ACOT8, ADAM9, ADAMTS16, ADD3, ADGRL4, ADGRV1, ADH1C, AGFG1, AGMAT, AGPAT5, AGR2, AKT1S1, ALDOC, ALKBH2, AMACR, AMIGO2, AMOTL2, ANP32E, ANXA7, APP, AQP9, ARAF, ARG1, ARG2, ARHGEF12, ASCL2, ASPA, ASS1, ATP13A3, ATP6V0C, ATP6V1B2, ATP8A2, ATPAF2, AURKA, AVPR2, BAALC, BCL11B, BCL2A1, BCR, BCS1L, BHLHE40, BHMT2, BMP7, BSG, BTG3, BUB1, C1QTNF6, C1S, C1orf210, C3, CA12, CABLES1, CACNB2, CAMKMT, CAMSAP2, CAP2, CAPG, CARS1, CBX3, CCDC6, CCL26, CCND2, CCNG1, CCNH, CCNT1, CCR1, CD44, CD48, CD6, CD83, CD9, CDC6, CDO1, CDV3, CEBPD, CEL, CERS4, CFLAR, CHAF1A, CHD4, CIAO1, CIC, CIITA, CILK1, CISD1, CKLF, CLOCK, CNBP, CNOT9, CNPY2, COL13A1, COL14A1, COPA, COQ4, CP, CPVL, CRKL, CSGALNACT2, CSRNP3, CSRP2, CTBS, CTNND2, CYBC1, DAAM1, DCTD, DDX11, DDX19A, DEGS2, DGAT1, DGLUCY, DHX34, DKC1, DLGAP5, DMD, DNAJB7, DNAJB9, DNPH1, DOCK10, DSCAM, DUSP4, EBF3, EDNRB, EEF1B2, EGLN3, EHF, EID2, EIF2B4, ELL3, EMC1, ENO3, ENOPH1, ENPEP, ENSA, EPB41L4A, EPDR1, EPHA3, ETHE1, ETV4, EVA1A, EXOSC5, EXT1, EYA1, EYA2, FADS1, FAP, FBL, FBLN5, FBP1, FBXO32, FBXO46, FEM1B, FERMT1, FGFR1, FGG, FHOD1, FLCN, FLRT3, FOSL2, FOXJ3, FURIN, FZD10, FZD2, GALNT16, GBP3, GCDH, GDE1, GFM1, GH1, GJA10, GKAP1, GLMN, GLRB, GMNN, GNAO1, GNB4, GPAM, GPR176, GRHL2, GRTP1, GSN, GSTA3, GTF2I, GTF3C1, GTF3C4, GTSE1, GUCY1A1, H2AC6, H3C14, H4C14, HACE1, HADH, HAGHL, HBEGF, HCCS, HECTD3, HESX1, HLA-C, HLA-G, HMGCR, HNRNPA3, HOMER2, HOXA9, HPS4, HSP90AB1, HSPA8, IDE, IFI35, IGFBP7, IGFLR1, IKZF1, IL1RAP, IL20, IL23A, IL26, IL2RG, IL6R, IMP3, INPP1, INSL4, INSR, IPMK, IRF1, IRGM, ITM2A, IZUMO3, JUN, KALRN, KCNJ15, KCNMA1, KHDRBS2, KIF20A, KIF2A, KIR2DL1, KLF8, KNTC1, KPNA2, KRIT1, LAMA2, LAMA5, LECT2, LHFPL2, LMNB1, LPAR2, LPIN1, LRP12, LRRC15, LRRTM2, LTF, LUC7L2, LUC7L3, MAD1L1, MAGED1, MALT1, MAN2A1, MAP2K5, MAP3K19, MAP3K7, MAP4, MAPK10, MAPK8IP1, MAPT, MC2R, MCAM, MDH1, MED17, MED31, MEF2C, MELK, MET, METTL21A, MFAP2, MITF, MLC1, MLF2, MMP10, MMP9, MPC2, MREG, MSH3, MTARC2, MYBL2, MYF6, MYLK, MYO9B, NADK2, NAGPA, NAMPT, NAV3, NBL1, NCBP2, NCOA1, NDUFA6, NDUFAF3, NDUFC1, NDUFS1, NEURL1, NEUROG2, NFKBIA, NINJ1, NIPA1, NKAIN3, NMT1, NOMO2, NOPCHAP1, NPEPPS, NPTX1, NR4A2, NRG1, NSF, NSMCE2, NUP188, NUP205, NUP214, NUP58, NUP88, NUP93, OMP, OPTN, OR1K1, OR4D5, OR4X1, OR8U3, OSGIN1, OTUB1, PAICS, PAK5, PALLD, PANX1, PAPPA, PARP14, PAX2, PBK, PCDHGC3, PCLAF, PCLO, PCSK5, PDCD1LG2, PDGFB, PDK4, PEAR1, PELI1, PEX11A, PEX7, PGAM1, PGK1, PGLYRP4, PGM1, PHACTR2, PIAS1, PIGQ, PIK3C2B, PIK3R2, PITPNC1, PKDREJ, PKMYT1, PLAA, PLEKHS1, PNRC2, POFUT1, POLD2, POLG, POLR3G, PON3, POU2AF1, PPCS, PPP3CC, PPT1, PRELP, PRKCB, PRMT2, PROM2, PRR11, PRSS35, PSMA1, PSMA2, PSMB7, PSPH, PTCRA, PTGER3, PTPN21, PTPRN2, PUDP, QSOX2, RAB31, RAB35, RAD21, RAD51, RAD51AP1, RADX, RAP1GAP, RAP1GAP2, RAP2C, RASGRP3, RASSF8, RCCD1, RHOBTB1, RIN1, RIPOR1, RND1, RPGRIP1, RPL12, RPL13A, RPL27A, RPL35A, RPS11, RPS6KC1, RPS9, RSAD1, RSAD2, RUNX2, S100B, SAP30, SAR1B, SATB1, SEC14L1, SECTM1, SEMA6A, SEMA6D, SERPINB2, SERPINB3, SERPINB9, SETDB1, SFTPC, SH3PXD2B, SH3TC2, SHC1, SIGLEC6, SIRPA, SLC15A2, SLC16A1, SLC19A1, SLC22A5, SLC2A10, SLC30A4, SLC30A5, SLC35B1, SLC37A4, SLC46A2, SLC5A4, SLC66A2, SLCO4C1, SMTN, SOCS2, SOWAHC, SOX9, SPART, SPI1, SPTLC1, SRP54, SRPK2, SSX1, ST8SIA1, STAG2, STC2, SURF2, SUSD3, SYNJ2BP, SYNPO2, TAF1B, TBC1D10A, TBX1, TBX3, TEAD4, TENT4B, TET2, TFEC, TGFBR1, TGFBR3, THBD, TIMM13, TIMM29, TIMM8A, TLE4, TLK1, TLR3, TLR4, TM4SF1, TMCO4, TMEM181, TMEM9B, TNF, TNFAIP2, TNFRSF10B, TNFRSF12A, TNPO1, TOP1, TOP1MT, TPST2, TRAF3IP3, TRAF4, TRIM16, TRMO, TRMT6, TRNP1, TRPC3, TTC3, TUBB4B, TUBGCP4, UBA52, UBE2L6, UBL7, UBR5, UBR7, UNC119, UTP14A, VPS53, WNK1, WSCD1, ZCRB1, ZFP57, ZMYND8, ZNF14, ZNF211, ZNF239, ZNF354A, ZNF385D, ZNF395, ZNF571, ZNF684, ZNF704, ZWINT

Column: ADVS-8-2101458-s006.xlsx-S_Table_8_1_TCGA-Unnamed_217
Caption: Supporting Table 8.1  Click here for additional data file
Genes (521): ACSL4, ACTN4, ADAM28, ADAMTS17, ADAMTS3, ADARB1, ADGRA2, ADGRF4, ADGRG5, ADK, AFG2B, AHSA1, AK2, AKT3, AKTIP, ALAS1, AMDHD2, AMHR2, ANGPTL2, ANK2, ANKLE2, ANKRA2, ANKRD6, ANXA10, AQP6, ARAP2, ARB2A, AREG, ARF4, ARFGEF3, ARHGAP19, ARHGEF2, ARL6IP1, ARMC1, ASAP1, ASB11, ASB13, ASGR2, ATP2A1, ATP4A, ATP5F1B, ATP6V0E1, ATR, AURKB, B2M, B3GALT1, B3GALT2, B3GNT2, BAZ1A, BCAP31, BCL2, BET1L, BHLHE40, BIRC5, BMPER, BMX, BOLA2, BPHL, BRD3, BRD8, BTBD2, BTBD3, BTBD9, BTD, BTK, CACHD1, CACNA2D2, CADM1, CADPS2, CALHM2, CAMK2D, CAPN10, CAPN13, CAPN2, CAPN3, CARM1, CAT, CBX1, CBX4, CBX5, CCAR1, CCL20, CCL8, CCNT2, CCPG1, CDC42, CDK4, CDK6, CDK8, CENPA, CENPN, CETN3, CFAP206, CFH, CHADL, CHAMP1, CHEK1, CHMP1B, CHRM1, CIRBP, CKS2, CLCF1, CLEC10A, CLINT1, CLU, CNNM3, CNOT2, COA6, COL14A1, COL15A1, COL4A2, COPB2, COPG1, COQ8A, COX5A, COX7B2, CPD, CPOX, CPSF1, CPSF6, CRABP2, CRY1, CRYM, CTSZ, CXCL16, CXCL5, CYB5A, CYCS, CYP4A11, CYRIA, CYSRT1, DCTN4, DEPTOR, DGKA, DGKD, DHCR24, DHFR, DKC1, DNAJA1, DNM2, DNMT1, DOK5, DRAM1, DUT, DYNC2I2, DZIP3, EDIL3, EI24, EIF3C, ELAVL2, ELOVL5, EML3, ENPP1, EPB42, EPS8, ERBIN, ERGIC3, ERLIN2, EXO1, FABP7, FAM53B, FBXW2, FCAR, FCN3, FECH, FGFR2, FHL1, FKBP1A, FMO1, FMR1, FNBP1L, FNDC1, FNTB, FOS, FOSL1, FOXD3, FSCN1, G0S2, G6PC3, GADD45A, GALNT11, GALNT14, GALR3, GAPDH, GARIN5A, GATA3, GBP2, GCNT2, GEM, GFUS, GLUD1, GNAS, GNG12, GNG8, GPD2, GPR12, GPR4, GPR6, GPRC5C, GRHL1, GRIK5, GSDMB, GSTA1, GTF2A2, GTPBP3, GYPB, H1-0, H3-3B, H3C10, H3C7, H4C1, HACE1, HASPIN, HBP1, HCCS, HDLBP, HERC3, HGF, HILPDA, HIPK2, HIVEP2, HK2, HLA-DPA1, HMGA2, HMGB2, HMGCS1, HNRNPH3, HOXB5, HOXD1, IFNW1, IGDCC3, IGF2, IGF2BP3, IGSF1, IGSF11, IKBKB, IL1A, IL22, IL6R, IL7, ILDR1, INO80D, IRAG1, IRAK2, ITGB2, ITGB3BP, ITGB4, JMJD6, JOSD1, KANK1, KANK4, KAZALD1, KCNN4, KCTD15, KDM6B, KGD4, KIF3C, KIF5C, KIFBP, KIR2DL2, KLC1, KLHL22, KLHL42, KLK8, KNSTRN, L3MBTL1, LAMB1, LDLRAD4, LEF1, LEFTY2, LGR5, LIN7B, LINGO1, LPCAT3, LPL, LPXN, LSM2, LYPD3, LYPLA2, LYRM1, LYSMD2, MAOB, MAP10, MAP2K3, MAPK1, MAPK13, MC3R, MCM3, MCM7, MCM8, MCMBP, MED11, MED13L, MEF2A, MET, MGST1, MMP1, MMP11, MNAT1, MON1B, MOSPD2, MPDZ, MRPS25, MSN, MSX1, MT1B, MT1HL1, MTDH, MTF1, MTMR1, MTR, MYBL1, MYL9, MYLIP, MYO10, MYO1B, MZT2A, NAGLU, NARF, NDRG2, NEDD4L, NEK2, NELL1, NINJ2, NONO, NOP10, NOP2, NR6A1, NUFIP1, NUP58, OPN4, OR2B2, OR4D5, OR5D13, OR5M3, OR6Q1, ORM1, OSMR, OSR1, P2RY14, PAPPA, PAPSS1, PAX8, PCDH7, PCK1, PCYT1B, PDLIM2, PEA15, PEX13, PEX16, PHKA2, PKD2L1, PKMYT1, PLA2R1, PLAGL1, PLAUR, PLCB3, PLP2, PLPP5, POM121, PPM1H, PPM1L, PPP1R13L, PPT2, PRKRA, PSMA2, PSMD12, PSMD14, PTGES, PTGR3, PTGS2, PTPRD, PTPRE, PTPRK, PTTG1, PXMP4, PYHIN1, RAB15, RAB2A, RABEPK, RAC1, RAD51AP1, RAD54L, RALGPS1, RANBP2, RAPGEF5, RARS2, RASSF4, RB1, RBM14, RECQL5, RFTN1, RFTN2, RGS2, RGS3, RHAG, RIDA, RIMS3, RNASE2, RNF151, RNF25, RNGTT, ROM1, RPL39, RPS12, RPS19, RRP1B, RSPO1, RUSC1, S100A12, SACK1G, SAR1B, SARS2, SAYSD1, SCHIP1, SCNN1A, SCT, SDC4, SEC23A, SEC62, SERINC3, SERPINA5, SERPINB3, SERPINF1, SESN2, SFPQ, SGTA, SHFL, SIAH2, SLC12A2, SLC15A3, SLC16A7, SLC1A6, SLC22A23, SLC2A1, SLC41A1, SLC44A4, SLC5A6, SLC5A7, SLC66A3, SLC67A1, SLC6A3, SLC9A4, SLCO3A1, SMIM8, SMPDL3B, SMS, SNRPG, SOCS6, SORBS1, SORL1, SOS2, SOX11, SOX2, SPHK1, SPON1, SRP9, SRSF7, ST6GALNAC5, ST8SIA2, STAP2, STAT1, STAT5B, STK10, STK24, STOML1, SUZ12, SYT17, TAGLN, TANC2, TBC1D22B, TDP2, TEAD1, TESPA1, TFE3, TFRC, TGFBR2, TGOLN2, THUMPD2, TLE6, TMEM167A, TMEM41A, TMEM67, TMEM70, TNNI2, TNRC6C, TPM3, TRA2B, TRIM22, TRPC4, TRPC6, TSGA10, TSPO, TSR1, TTC3, UBE2K, UCHL1, UGCG, UGP2, UIMC1, USP1, USP13, USP47, VAMP4, VCAM1, VPS37C, WDR12, WDR74, WFS1, XBP1, ZC3H12A, ZHX2, ZMYND11, ZNF185, ZNF331, ZNF385A, ZNF407, ZNF790, ZNF804A, ZNF852, ZWINT

Column: ADVS-8-2101458-s006.xlsx-S_Table_8_1_TCGA-Unnamed_218
Caption: Supporting Table 8.1  Click here for additional data file
Genes (520): AAAS, ABCA1, ABCB11, ABHD6, ACACB, ADAM10, ADAM8, ADAMTS18, ADCY8, AHNAK, AKR1C3, ALCAM, ALOX5, ANGPTL4, ANKRD11, ANXA4, AP1G2, AP1S2, AP3S1, APOC2, APP, ARHGAP18, ARHGAP25, ARHGEF15, ARHGEF26, ARHGEF6, ARL4C, ARMC7, ARNT2, ASS1, ATP1B3, ATP1B4, ATP4B, ATP5F1E, ATP5ME, ATP6V1A, AURKA, AVPI1, BASP1, BBIP1, BCAR1, BCAS1, BCL2L14, BCORL1, BCS1L, BOD1, BTBD6, C1S, C1orf54, C5orf15, CA2, CACNB3, CADM4, CAND1, CAPRIN2, CASP1, CASP2, CCL16, CCR1, CCR7, CCT7, CD36, CD3D, CD40LG, CD55, CDA, CDC6, CDCP1, CDKL5, CDKN1A, CDKN2B, CEP170B, CFDP1, CFLAR, CFP, CHMP2B, CHODL, CHRDL1, CHRNA10, CIAO1, CISD1, CLDN10, CLIC5, CLTRN, COL14A1, COL15A1, COL16A1, COL27A1, COL4A2, COL5A1, COL7A1, COQ10B, COX7A2, COXFA4L3, CP, CPE, CRIP2, CRY1, CRYZ, CTDP1, CTSB, CTSC, CUL3, CXCL1, CXCL9, CXCR4, CYB5B, CYP27A1, CYRIB, DAB1, DDIT3, DDX21, DDX50, DEDD2, DEPP1, DHX58, DLX3, DNAJB6, DPYD, DRC8, DTL, DTYMK, DUSP6, DYNLT3, DYRK4, E2F1, ECHS1, EFNB1, EGLN2, EGR1, EHD1, EHD4, EIF4A1, EIF4H, ELF3, ELF4, ELL2, ELMO1, EPHB3, ERCC4, ERGIC3, ERLIN2, ERO1B, ESD, ESPL1, ESYT2, EVPL, EXOSC8, F10, FABP5, FAM217B, FAM3D, FANCM, FAP, FAS, FBXO5, FBXW2, FDFT1, FERMT1, FEV, FGF13, FGF7, FH, FIGNL1, FKBP4, FOXB2, FOXO3, FRK, FUT1, FXYD5, FYN, FZD6, GALNT9, GATM, GCLC, GET1, GLIPR1, GMFB, GNB1, GNG8, GPM6B, GPRC5B, GPX3, GSDMA, GTF2E1, GTF2H3, GXYLT1, H4C9, HAPLN1, HAS2, HCN2, HDLBP, HEPH, HERPUD2, HLA-A, HLA-F, HMGCS2, HNRNPA2B1, HNRNPH2, HNRNPK, HNRNPU, HOXC11, HOXC6, HS3ST1, HSPB2, HSPB7, HSPH1, HYAL2, ID2, ID4, IDH1, IK, IL10, IL13RA1, IL23A, INMT, INO80D, IPO4, IRS2, ITM2A, JPT1, KAT6A, KCNC4, KDM2A, KDM5B, KHDRBS3, KIF2A, KIF5A, KIR2DL3, KIT, KL, KLF3, KLHL31, KMT5B, KRCC1, KRT6A, KRT7, KRTAP1-5, LDLRAD4, LIN7B, LMNA, LPA, LPIN2, LRRC37A, LRRN2, LSM6, LTB4R2, LTBP1, LUM, LYPLAL1, LYSMD2, MAGED2, MAN2A1, MAN2B1, MAP3K6, MAP4K3, MAPK14, MARCO, MARF1, MAT2B, MC4R, MCCC2, MCFD2, MCM5, MDH1, MDM2, MED13, MIOS, MKRN2, MMP17, MMP2, MPZL2, MRAS, MRE11, MRFAP1L1, MRPS10, MS4A1, MS4A6A, MSH2, MSH6, MTCL1, MTMR11, MTREX, MTRF1L, MUS81, MYL1, MYO16, NAA25, NAP1L1, NAPSA, NASP, NAV2, NCOR2, NDUFS5, NECTIN4, NEDD9, NEFL, NHERF1, NMU, NOL8, NPB, NPY, NT5M, NTF3, NUCB2, NUCLEOLIN, NUDT15, NUP153, NUP210, NUP37, ODF2, OR2A2, OR5D16, OR5M8, OR9I1, OSGIN1, OSMR, OXSR1, PAFAH2, PALLD, PARK7, PARP1, PBX3, PCOLCE, PCTP, PDP1, PDXK, PEBP1, PGM2, PHB2, PHF11, PI4KB, PIDD1, PLAAT2, PLAU, PLCG2, PLOD2, PLOD3, PLPP1, PLXNA1, PLXNA2, PMP22, PMPCA, POGLUT2, POPDC1, PORCN, POU2F2, PPFIBP2, PPP1CB, PPP1R9B, PPP2R2B, PPP2R3B, PPRC1, PROCA1, PRPF3, PRR9, PSAT1, PSMA3, PSMA7, PSMD1, PSPH, PTGER2, PTPN2, PTPRF, PTPRN, PTX3, PXN, RAB39B, RACK1, RAD18, RANGAP1, RAP2A, RARA, RASEF, RASGRP3, RBM5, RBP4, RC3H2, RELA, RFC4, RGS2, RHAG, RHBDD2, RHBDF1, RHOU, RICTOR, RIGI, RILPL2, RIMBP3B, RIT1, RNASE4, RNF152, RO60, RPL10, RPL38, RPL39, RPL3L, RPS13, RPS27L, RPS3A, RPS6KA2, RRM2, RTCA, SACM1L, SAP30, SCD, SCML2, SCN8A, SCPEP1, SEC14L1, SEC14L2, SEMG1, SERP2, SERPINB4, SETBP1, SETD7, SFT2D2, SGMS1, SHISA5, SIAH2, SIRT2, SLC12A4, SLC16A1, SLC16A9, SLC25A20, SLC25A29, SLC38A12, SLC66A3, SLC6A14, SMAD4, SMARCA2, SMC3, SMPD2, SNAP47, SNRPD1, SNTB1, SOAT1, SORL1, SPAG5, SPANXC, SPATA20, SPINT2, SPNS2, SPON2, SREBF1, SS18L1, ST14, STAT1, STC2, STEAP1B, STIL, SUGP2, SUMF2, SUPT5H, SURF4, SURF6, SYN1, TADA3, TAT, TATDN2, TBXA2R, TCEA2, TDG, TEAD4, TFAP2C, TGFB3, THBS2, TIMM44, TLE4, TLR1, TMCO1, TMEM120B, TMEM217, TMEM45B, TMF1, TMPRSS6, TNFRSF17, TNK2, TNNT1, TP53I3, TPD52, TRIL, TRMT61A, TRPC5, TUBA4A, TUBB4B, TUBD1, TXN, TYMS, UBA5, UBAP2L, UBD, UBE2A, UBE2D3, UBE2E1, UBE2W, UBE3C, UCHL1, UGT2B4, URI1, USP3, VAMP4, VCL, VEGFC, VWCE, WDR45, WDR83OS, WFS1, WNT5B, XPO7, YWHAZ, ZDHHC2, ZFYVE28, ZMYND11, ZNF496, ZNF518A, ZNF589, ZNF652, ZNF843, ZNRF2
